Paper: PMC9509247
Source: Rummagene, which extracts columns of genes from supplementary tables. Genes are given as human symbols even where the study used another organism, and not in the table's order.

Column: OMCL2022-7843863.nxml--Gene
Caption: Biosystems, USA. All primers used were purchased from Sangon Biotech and were shown in **Table 1**  Primers sequence for Real-Time qPCRTUG1COX10AS1ZNF384MAZFTH1SLC3A2GPX4HMOX1GAPDH
Genes (8): FTH1 GAPDH SLC3A2 GPX4 MAZ TUG1 HMOX1 ZNF384
